Gene lists read by software from the paper's tables and supplementary files (Rummagene). Names were converted to human gene symbols, whatever the organism studied; row order is not kept.

Genes (6): ATP5PF F2 F3 F5 F7 F8
Column: 12912_2025_3396_MOESM2_ESM.docx-2-Items

Genes (7): ATP5PF F2 F3 F5 F7 F8 F9
Column: 12912_2025_3396_MOESM2_ESM.docx-2-Factors

Paper: PMC12211338
